Paper: PMC10122405 (part 3 of 3)
Source: Rummagene, which extracts columns of genes from supplementary tables. Genes are given as human symbols even where the study used another organism, and not in the table's order.

Column: 12943_2023_1773_MOESM3_ESM.xlsx-HCT116_hypoxia_vs_normoxia-GeneName
Caption: lines using qRT-PCR. Consistently, circINSIG1 was found to be upregulated in CRC cells (Figure **S3**)  Supplementary Material 3
Genes (2446): AACS, AAGAB, AAR2, AARS1, ABCA2, ABCB6, ABCB9, ABCC2, ABCC4, ABCD3, ABCG2, ABHD10, ABHD17B, ABHD18, ABHD2, ABHD3, ABI2, ABRAXAS1, ACAD11, ACADM, ACAP2, ACAT1, ACBD6, ACIN1, ACSF3, ACSL3, ACTR6, ACVR1, ACVR2A, ACYP2, ADAM10, ADAM19, ADAM22, ADAM9, ADAMTS17, ADAMTS6, ADCY6, ADCY9, ADD1, ADD3, ADGRA3, ADGRE2, ADGRE5, ADGRG6, ADGRV1, ADIPOR2, ADK, ADPGK, AEBP2, AFAP1, AFDN, AFF1, AFF4, AFG3L2, AFTPH, AGAP1, AGAP3, AGGF1, AGL, AGO2, AGO3, AGPAT5, AGTPBP1, AHCY, AHI1, AHR, AHRR, AIMP1, AIMP2, AKAP10, AKAP11, AKAP12, AKAP13, AKAP8, AKR1A1, AKR1E2, AKT2, ALAS1, ALMS1, ALS2, AMBRA1, AMD1, AMFR, AMMECR1, AMN1, AMOTL1, AMPD3, ANAPC7, ANKH, ANKHD1, ANKIB1, ANKLE2, ANKMY1, ANKRA2, ANKRD11, ANKRD12, ANKRD13C, ANKRD17, ANKRD26, ANKRD28, ANKRD36C, ANKS1A, ANKS6, ANO1, ANO10, ANO5, ANO6, ANP32E, ANTXR1, ANXA4, AOPEP, AP1G1, AP1S3, AP2B1, AP3B1, AP4E1, AP4M1, AP4S1, APAF1, APBB2, APLP2, APOBEC3F, APOOL, APP, APPL1, AQR, ARAP2, ARB2A, ARF3, ARF4, ARFGEF1, ARFGEF2, ARHGAP10, ARHGAP12, ARHGAP18, ARHGAP26, ARHGAP29, ARHGAP32, ARHGAP35, ARHGAP39, ARHGAP44, ARHGAP5, ARHGEF10L, ARHGEF12, ARHGEF19, ARHGEF28, ARHGEF7, ARID1A, ARID1B, ARID2, ARIH1, ARIH2, ARL1, ARL13B, ARL14EP, ARL6IP1, ARL8B, ARMH3, ARNT, ARPC1B, ARPC2, ARPC4-TTLL3, ARPIN-AP3S2, ARSG, ASAP1, ASCC1, ASCC2, ASCC3, ASH1L, ASPH, ASPHD1, ASXL1, ATAD2, ATAD2B, ATAD5, ATE1, ATF2, ATF6, ATF7IP, ATG10, ATG2B, ATG4B, ATG4C, ATG5, ATG7, ATIC, ATL2, ATL3, ATM, ATP11A, ATP11B, ATP13A3, ATP2A2, ATP2B1, ATP2B4, ATP2C1, ATP5F1C, ATP6V0A1, ATP6V1C1, ATP6V1H, ATP9A, ATP9B, ATPSCKMT, ATR, ATRIP, ATRX, ATXN1, ATXN10, ATXN2, ATXN7, ATXN7L1, AUH, AURKA, AVL9, AXDND1, AXIN1, AZIN1, B4GALT6, BABAM1, BABAM2, BACH1, BANP, BARD1, BAZ1A, BAZ1B, BBS4, BBS9, BBX, BCAP31, BCAR3, BCAS3, BCLAF3, BCO2, BEND6, BICD1, BICRAL, BIRC2, BIRC6, BIVM, BLMH, BLTP2, BLTP3A, BLVRB, BMAL1, BMAL2, BMP2K, BMPR2, BNIP2, BNIP3L, BPTF, BRAP, BRCA1, BRD10, BRD4, BRIP1, BRIX1, BROX, BRPF3, BRWD1, BRWD3, BTAF1, BTBD10, BTBD9, BUD23, BZW2, C16orf95, C1QTNF3, C2CD2, C2orf42, C8orf76, C9orf85, CAAP1, CABIN1, CACHD1, CACUL1, CALD1, CAMK2D, CAMKMT, CAMLG, CAMSAP1, CAMSAP2, CAND1, CANX, CAPN15, CAPN2, CAPN7, CAPNS1, CAPRIN1, CAPRIN2, CAPS2, CARHSP1, CARM1, CARMIL1, CARNMT1, CASK, CASP8AP2, CAST, CBFA2T2, CBFB, CBL, CBLC, CBR4, CCAR1, CCDC126, CCDC134, CCDC137, CCDC138, CCDC14, CCDC146, CCDC18, CCDC47, CCDC57, CCDC62, CCDC66, CCDC7, CCDC77, CCDC9, CCDC91, CCNB1, CCNB1IP1, CCNC, CCNI, CCNL2, CCNT2, CCNY, CCSER2, CCT2, CCT3, CCT4, CD109, CD2AP, CD59, CDC123, CDC14B, CDC16, CDC23, CDC25A, CDC25C, CDC27, CDC42BPA, CDC6, CDC73, CDCA7, CDH1, CDH3, CDIN1, CDK12, CDK13, CDK14, CDK17, CDK8, CDKAL1, CDR2, CDS1, CDYL, CELF1, CELSR1, CEMIP2, CEP112, CEP128, CEP192, CEP290, CEP295, CEP43, CEP70, CEP83, CEP85, CEP95, CEPT1, CERS6, CES2, CFAP251, CFAP97, CFDP1, CFLAR, CHD1L, CHD2, CHD7, CHD8, CHD9, CHEK2, CHMP4A, CHN1, CHRNA5, CHST15, CHSY1, CHURC1-FNTB, CIRBP, CIT, CKAP5, CLASP1, CLASP2, CLEC16A, CLHC1, CLIP1, CLIP2, CLIP4, CLK1, CLN3, CLNS1A, CLOCK, CLPX, CLSPN, CLTC, CLTCL1, CMPK1, CMTM4, CMTM7, CNKSR3, CNN2, CNOT1, CNOT10, CNOT2, CNOT6, CNOT8, CNOT9, CNST, CNTLN, CNTRL, COA1, COA8, COG2, COG3, COG4, COG5, COL27A1, COMMD1, COMMD10, COP1, COPA, COPB1, COPG1, COPS3, COPS4, COQ8B, CORIN, CORO1C, COX10, COX5A, CPAP, CPLANE1, CPNE1, CPNE3, CPSF2, CPSF3, CPSF6, CPT1A, CRAT, CRCP, CREB3L2, CREBBP, CRIM1, CRKL, CRPPA, CRY2, CRYBG3, CSDE1, CSE1L, CSGALNACT2, CSNK1G1, CSNK1G3, CSPP1, CSRNP2, CTBP1, CTBP2, CTCF, CTDP1, CTDSPL2, CTNNA1, CTNNBIP1, CTPS1, CTTN, CUL1, CUL2, CUL3, CUL5, CUX1, CYB5B, CYP24A1, CYRIB, DAP3, DAZAP1, DBP, DBR1, DCAF1, DCAF13, DCAF15, DCAF17, DCAF5, DCAF6, DCAF7, DCBLD2, DCDC1, DCLRE1C, DCP1A, DCP2, DCTD, DCUN1D4, DDAH1, DDHD1, DDHD2, DDI2, DDX10, DDX17, DDX21, DDX27, DDX42, DDX46, DDX6, DDX60, DDX60L, DEF6, DEK, DELE1, DENND1A, DENND1B, DENND2C, DENND4C, DENND5B, DENND6A, DEPDC1B, DEPDC5, DERL1, DGCR8, DGKG, DGLUCY, DHDDS, DHRS3, DHTKD1, DHX15, DHX29, DHX34, DHX35, DHX37, DHX40, DHX9, DIAPH3, DICER1, DIDO1, DIMT1, DIP2C, DIS3L2, DISC1, DLG1, DLG2, DMTF1, DMXL2, DNA2, DNAAF11, DNAAF5, DNAAF9, DNAH14, DNAH6, DNAI4, DNAJA1, DNAJB12, DNAJC1, DNAJC16, DNAJC3, DNAJC5, DNAJC6, DNAL1, DNMBP, DNMT1, DNTTIP2, DOCK1, DOCK3, DOCK4, DOCK5, DOCK7, DOP1B, DOT1L, DPP3, DPP8, DPY19L1, DPY19L4, DROSHA, DSCC1, DST, DTL, DTNB, DTNBP1, DTWD2, DYM, DYNC1H1, DYNC1LI1, DYNC1LI2, DYNC2I1, DYRK1A, E2F3, E2F5, EBAG9, ECE1, ECPAS, ECSIT, ECT2, EDC3, EDRF1, EEA1, EED, EEF1AKMT1, EEF1AKMT2, EEFSEC, EFNB2, EFR3A, EFTUD2, EGLN3, EHBP1, EHD2, EHMT1, EIF2A, EIF2AK1, EIF2AK2, EIF2AK4, EIF3A, EIF3B, EIF3D, EIF3E, EIF3H, EIF3M, EIF4E3, EIF4ENIF1, EIF4G3, ELF2, ELK4, ELMOD3, ELOA, ELOVL5, ELP2, ELP3, EMB, EMC2, EME1, EML5, EMSY, ENO3, ENOPH1, ENTR1, EP300, EPB41L2, EPB41L5, EPC2, EPCAM, EPHA2, EPHB4, EPRS1, EPS15, ERBB2, ERBIN, ERC1, ERCC1, ERCC4, ERCC6L2, ERGIC2, ERI1, ERI3, ERICH1, ERP44, ESCO1, ESRP1, ESYT2, ETF1, ETFA, ETNK1, ETV5, EVI5, EWSR1, EXO1, EXOC2, EXOC3, EXOC4, EXOC5, EXOC6, EXOC6B, EXOSC1, EXOSC10, EXT2, EXTL3, EZH1, EZH2, EZR, FAF1, FAIM, FAM114A2, FAM117B, FAM120A, FAM135A, FAM13A, FAM13B, FAM149A, FAM168B, FAM169A, FAM193B, FAM20B, FAM216A, FAM222B, FAM228B, FAM53B, FANCA, FANCB, FANCC, FANCI, FANCL, FANCM, FAR2, FARP2, FARSA, FARSB, FASTKD1, FASTKD2, FAT1, FBRS, FBXL13, FBXL16, FBXL17, FBXL2, FBXL4, FBXO11, FBXO22, FBXO30, FBXO31, FBXO5, FBXO7, FBXW11, FBXW12, FBXW4, FBXW7, FBXW8, FCHO2, FCHSD2, FCSK, FDFT1, FER, FGD6, FGFR2, FGGY, FHIT, FHOD3, FIG4, FIP1L1, FKBP5, FKBP8, FLVCR1, FMNL2, FNBP4, FNDC3A, FNDC3B, FNIP1, FNTA, FOCAD, FOSL1, FOXJ3, FOXK2, FOXN2, FOXO1, FOXRED2, FRA10AC1, FRAS1, FRYL, FSCN3, FSD1L, FTO, FUNDC1, FUT8, FXR1, G3BP1, GABPB1, GADD45GIP1, GALK2, GALNS, GALNT18, GALNT7, GAN, GANAB, GAPVD1, GARNL3, GART, GAS2L3, GATAD2A, GBF1, GCLC, GCLM, GCN1, GCNT1, GDAP2, GDI2, GDPD1, GEMIN5, GEN1, GFM1, GGA3, GIGYF2, GIN1, GJC1, GLCE, GLG1, GLIS1, GLIS3, GLRX2, GLRX3, GLS, GMDS, GMIP, GMPS, GNAI2, GNAI3, GNAQ, GNAZ, GNB1, GNL2, GOLGA3, GOLGA4, GOLGA5, GOLM2, GOLPH3, GON4L, GOSR1, GPAT4, GPATCH1, GPATCH2L, GPBP1, GPBP1L1, GPR107, GPR137B, GPR75-ASB3, GPSM2, GRAMD4, GRB10, GREB1L, GRHL2, GRHPR, GRID1, GRIN2D, GRK3, GRK5, GSE1, GSK3B, GSPT1, GSR, GTF2E1, GTF2F2, GTF2I, GTF3C2, GTPBP10, GUSB, HABP4, HACD1, HACE1, HAGH, HAT1, HBS1L, HDAC3, HDAC4, HDAC5, HDAC8, HEATR3, HEATR5B, HECTD1, HECTD4, HELLS, HELZ, HERC1, HERC3, HERC4, HERPUD2, HGS, HIBADH, HIP1R, HIPK1, HIPK2, HIPK3, HIVEP3, HLCS, HLTF, HMBOX1, HMG20A, HMGCL, HMGCS1, HMGXB4, HNRNPC, HNRNPLL, HNRNPM, HNRNPUL1, HOMER1, HOOK3, HOXA3, HP1BP3, HPCAL1, HPRT1, HPS5, HROB, HSD17B12, HSD17B4, HSDL2, HSPA12A, HSPA4, HSPA9, HSPH1, HTT, HUWE1, HYCC1, IARS1, IDE, IFI30, IFNAR1, IFT140, IFT38, IFT81, IGF2R, IGSF9B, IKBKB, IL1RAPL1, ILF2, ILKAP, ILRUN, IMMP1L, IMMP2L, IMMT, ING5, INO80, INO80C, INPP4B, INPP5F, INSIG1, INTS13, INTS2, INTS6L, INTS8, INTS9, INTU, IP6K2, IPO11, IPO7, IPO9, IQGAP1, IQSEC1, ISOC1, ITCH, ITFG2, ITGAM, ITPKC, ITPR1, ITPR2, ITPRID2, JCAD, JMJD1C, JMJD6, JPH1, KANK1, KANK2, KANSL1L, KAT14, KAT6A, KATNA1, KATNAL1, KATNAL2, KATNIP, KCMF1, KCNC4, KCNH2, KCNQ1, KCTD13, KCTD15, KCTD3, KDM1A, KDM1B, KDM3B, KDM4A, KDM4B, KDM4C, KDM5A, KDM6A, KDM8, KHDC4, KIAA0319L, KIAA0753, KIAA1549, KIAA1586, KIAA1958, KIF11, KIF14, KIF16B, KIF18A, KIF1B, KIF20B, KIF23, KIF26A, KIF2A, KIF2C, KITLG, KIZ, KLC1, KLF12, KLHDC4, KLHL11, KLHL20, KLHL24, KLHL5, KLHL8, KMT2C, KMT2E, KMT5B, KNOP1, KNSTRN, KNTC1, KPNA1, KPNA3, KPNA5, KPNA6, KPNB1, KRABD5, KRIT1, KTN1, L2HGDH, L3MBTL3, LAMC1, LAPTM4B, LARP1, LARP1B, LARP4, LARP4B, LARS1, LATS1, LATS2, LCLAT1, LCOR, LCORL, LCT, LDAH, LDLR, LDLRAD3, LEPROTL1, LETMD1, LHFPL2, LHPP, LIFR, LIMD1, LIN54, LIPH, LMBR1, LMBR1L, LMF1, LMNB1, LMO7, LMTK2, LNPEP, LNPK, LNX2, LONP2, LPAR1, LPAR3, LPIN2, LPP, LRBA, LRCH1, LRCH3, LRGUK, LRP5, LRPPRC, LRR1, LRRC40, LRRC69, LRRC8A, LRRC8C, LRRFIP2, LRRK1, LSM8, LTBP4, LUC7L, LUC7L2, LVRN, LYN, LYPLAL1, LYST, LZIC, M1AP, MACF1, MACROD1, MACROH2A2, MAD1L1, MAGED1, MAGI3, MAML1, MAML3, MAMLD1, MAN1A2, MAN2A1, MANBA, MAP2K1, MAP2K4, MAP2K5, MAP3K4, MAP3K5, MAP3K9, MAP4K3, MAP4K5, MAP7D1, MAPK1, MAPK11, MAPK8, MAPK8IP3, MAPK9, MAPKAP1, MAPKAPK3, MARCHF6, MARCHF7, MARK1, MARK2, MARK4, MASTL, MATR3, MAVS, MBD2, MBOAT2, MBTD1, MBTPS2, MCC, MCCC1, MCM10, MCM3, MCM4, MCM5, MCM6, MCM8, MCMBP, MCOLN2, MCTP2, MDM2, MDN1, ME1, ME2, MED1, MED12L, MED13, MED13L, MED17, MED4, MEIS3, MELK, MESD, MET, METAP2, METTL15, METTL16, METTL25, METTL3, METTL8, MFAP1, MFN1, MFSD11, MFSD8, MGA, MGAT5, MGRN1, MGST2, MIA2, MIB1, MICAL3, MICU1, MID2, MIER1, MIER2, MIGA1, MIMS1, MINAR1, MINDY3, MINPP1, MIPEP, MIPOL1, MIS18BP1, MITD1, MKLN1, MKX, MLH3, MLLT1, MLLT10, MLYCD, MMS22L, MNAT1, MNT, MOB1A, MOB1B, MOCOS, MPHOSPH6, MPHOSPH9, MPP7, MPRIP, MPZL1, MRC2, MROH1, MRPL14, MRPL2, MRPL22, MRPL30, MRPL39, MRPS18A, MRPS28, MRPS31, MRPS35, MRPS6, MRRF, MRS2, MSANTD3-TMEFF1, MSH2, MSH3, MSI2, MTCL1, MTERF4, MTHFD1, MTHFD1L, MTHFD2L, MTHFSD, MTIF2, MTMR1, MTMR12, MTMR9, MTO1, MTOR, MTPAP, MTR, MTREX, MTRF1, MTUS1, MTX2, MUTYH, MVB12B, MVK, MXI1, MYBL2, MYO10, MYO18A, MYO1C, MYO1D, MYO1E, MYO5B, MYO5C, MYO6, MYO9A, MYO9B, MYOF, MYSM1, N4BP1, N4BP2L2, NAA15, NAA25, NAA35, NAA60, NAB1, NADK2, NARF, NARS1, NARS2, NAV3, NAXD, NBAS, NBR1, NCAPD2, NCAPG, NCAPG2, NCAPH, NCKAP1, NCOA1, NCOA2, NCOA3, NCOA4, NCOA6, NCOR1, NCOR2, NDC1, NDC80, NDFIP1, NDFIP2, NDRG3, NDUFA10, NDUFAB1, NDUFAF6, NDUFB2, NDUFS4, NEBL, NECTIN1, NECTIN3, NEDD1, NEDD4L, NEIL3, NEK1, NEK4, NEK6, NEK9, NELFB, NEMF, NETO2, NF1, NF2, NFAT5, NFATC1, NFATC2IP, NFATC3, NFE2L2, NFIA, NFIB, NFIX, NFKB1, NFX1, NFXL1, NFYB, NHSL1, NIN, NINL, NIPBL, NKAPD1, NKIRAS1, NKTR, NME7, NMT2, NOL10, NOL12, NOL9, NOM1, NOP14, NOP58, NOPCHAP1, NPAT, NPEPPS, NPHP3, NPHP4, NPLOC4, NPRL3, NQO1, NQO2, NR1D2, NR2C2, NR3C1, NR6A1, NRDC, NRF1, NRIP1, NSD1, NSD2, NSMCE2, NSUN2, NSUN6, NT5DC3, NUDCD3, NUDT3, NUFIP2, NUP107, NUP133, NUP153, NUP155, NUP205, NUP35, NUP42, NUP54, NUP62CL, NUP88, NUP98, NUSAP1, NVL, OARD1, OAT, OBI1, ODAD2, ODF2L, OGA, OGDH, OGG1, OMA1, OPHN1, OR51B5, ORC2, ORC4, ORC5, OSBPL10, OSBPL1A, OSBPL2, OSTC, OTUD3, OXCT1, OXSR1, P4HA1, P4HB, PABPC1, PAFAH1B2, PAIP2, PAK1, PAK1IP1, PAK2, PALB2, PALLD, PALM, PALM2AKAP2, PALS1, PAM, PAN3, PANK2, PAPOLA, PAPOLG, PAPSS1, PARD3, PARG, PARK7, PARL, PARP12, PARP8, PATJ, PATL1, PAWR, PBRM1, PCCA, PCDH7, PCGF5, PCLO, PCM1, PCMT1, PCMTD1, PCNT, PCNX2, PCNX4, PCSK5, PCSK6, PCSK9, PDCD11, PDE7A, PDE8A, PDHX, PDIA4, PDIA5, PDIA6, PDK1, PDLIM1, PDLIM5, PDS5A, PDS5B, PDSS1, PDZD7, PEAK1, PECR, PEDS1-UBE2V1, PELP1, PER2, PEX1, PEX6, PFDN2, PFKFB4, PFKM, PFKP, PGAP1, PGAP6, PGGT1B, PGS1, PHACTR4, PHC2, PHC3, PHF14, PHF20, PHF21A, PHF7, PHIP, PHKB, PHLDB2, PHLPP2, PI4KB, PIAS1, PIAS2, PIBF1, PICALM, PIGK, PIGN, PIK3C2A, PIK3C3, PIK3CA, PIK3CB, PIK3R1, PIK3R4, PIKFYVE, PINK1, PINX1, PIP5K1C, PIP5KL1, PITPNB, PITPNM2, PITRM1, PKN1, PKN2, PKP4, PLA2G4A, PLAC8L1, PLCB4, PLCH1, PLEKHA1, PLEKHA5, PLEKHM2, PLEKHM3, PLIN3, PLOD2, PLPBP, PLS1, PMPCB, PMS1, PNN, PNPT1, POC1A, POC5, POFUT3, POGZ, POLA1, POLD1, POLE, POLE2, POLG2, POLI, POLL, POLN, POLQ, POLR1A, POLR1B, POLR2A, POLR3A, POMT1, PPA2, PPFIA1, PPHLN1, PPIG, PPM1B, PPM1D, PPM1G, PPP1CB, PPP1R12C, PPP1R13B, PPP1R21, PPP1R8, PPP2CA, PPP2R2A, PPP2R3A, PPP3CA, PPP3CC, PPP4R1, PPP4R3A, PPP4R3B, PPP6R2, PPP6R3, PPWD1, PRC1, PRCP, PRDM15, PRDM2, PRDM4, PRDM5, PRELID2, PRIM1, PRKAA1, PRKACB, PRKAG2, PRKAR1B, PRKCE, PRKCZ, PRKD3, PRKDC, PRKX, PRMT3, PRMT5, PRP4K, PRPF39, PRR11, PRR12, PRR5-ARHGAP8, PRRC1, PRRC2B, PRRC2C, PRRG1, PRSS12, PRUNE1, PSD3, PSEN1, PSKH1, PSMA3, PSMA4, PSMA7, PSMB1, PSMC3, PSMD1, PSMD5, PSME3, PSME4, PSPC1, PTBP2, PTBP3, PTDSS1, PTER, PTGR1, PTGR2, PTK2, PTP4A2, PTPN12, PTPN13, PTPN14, PTPN3, PTPN4, PTPN9, PTPRA, PTPRG, PTPRU, PUM1, PUM2, PUM3, PUS7, PWWP2A, QDPR, QKI, QRICH2, QSER1, QSOX2, R3HCC1L, R3HDM1, R3HDM2, RAB11FIP1, RAB11FIP2, RAB12, RAB21, RAB23, RAB28, RAB2A, RAB3GAP2, RAB3IP, RAB5A, RAB6A, RAB7A, RABEP1, RABGAP1, RABGAP1L, RABGEF1, RACGAP1, RAD18, RAD23B, RAD50, RAD51B, RAD54L2, RALBP1, RALGAPB, RALGPS2, RALY, RANBP17, RANBP2, RANBP9, RANGAP1, RAPGEF1, RAPGEF2, RAPGEF5, RAPGEF6, RARS1, RASA2, RAVER2, RB1, RB1CC1, RBBP8, RBL1, RBM23, RBM25, RBM26, RBM27, RBM28, RBM33, RBM34, RBM39, RBM41, RBM44, RBM45, RBM5, RBM6, RC3H1, RC3H2, RCAN3, RCC1L, RCL1, RDH11, RDX, RECQL5, RELL1, REPS1, RERE, RESF1, REV1, REV3L, RFC1, RFC4, RFC5, RFTN1, RFWD3, RGL3, RGS12, RHBDD1, RHBDF2, RHOBTB3, RHOF, RIC1, RIC8B, RICTOR, RIF1, RIOK3, RLF, RNASEH2A, RNASEH2B, RNF10, RNF121, RNF13, RNF141, RNF144A, RNF168, RNF169, RNF19B, RNF2, RNF213, RNF216, RNF217, RNF220, RNF4, RNF43, RNFT2, RNGTT, RNMT, RNPEP, RO60, ROBO3, ROCK1, ROCK2, ROR2, RPA1, RPAP2, RPF2, RPN2, RPRD1A, RPRD1B, RPRD2, RPS5, RPS6KA3, RPS6KA5, RPS6KC1, RPTOR, RREB1, RRM2, RRP12, RRP36, RSBN1L, RSF1, RSL1D1, RSRC1, RSRC2, RSU1, RTN4, RTTN, RUFY1, RUFY2, RUNX1, RUSC2, RUVBL1, RXRA, RYK, SAAL1, SACM1L, SACS, SAE1, SAFB, SAFB2, SAMD11, SAMD4A, SAMHD1, SART3, SASH1, SATB2, SAV1, SBNO1, SCAF11, SCAF8, SCAI, SCAMP1, SCAP, SCAPER, SCFD1, SCLT1, SCMH1, SCN8A, SCYL2, SDAD1, SDF4, SDHAF2, SEC11A, SEC14L1, SEC16A, SEC23A, SEC23B, SEC23IP, SEC24A, SEC24B, SEC31A, SEC61A1, SEC62, SEC63, SEL1L3, SELENOI, SEMA3C, SEMA4B, SEMA4D, SENP1, SENP2, SENP5, SENP6, SEPTIN9, SERAC1, SERGEF, SERINC3, SERINC5, SERPINE2, SESN3, SESTD1, SETD2, SETD3, SETDB1, SETDB2-PHF11, SETX, SF3B1, SF3B3, SFI1, SFPQ, SFSWAP, SGMS1, SGPL1, SGTB, SH2B1, SH2D4A, SH3KBP1, SH3RF1, SHANK2, SHB, SHKBP1, SHOC1, SHOC2, SHPRH, SHQ1, SHROOM2, SIL1, SIN3A, SIPA1L1, SIPA1L2, SIPA1L3, SIRT3, SKA3, SKIL, SKP1, SLAIN2, SLBP, SLC11A2, SLC12A2, SLC15A4, SLC19A1, SLC19A2, SLC22A23, SLC25A12, SLC25A24, SLC25A32, SLC29A2, SLC30A6, SLC30A7, SLC33A1, SLC35A3, SLC35F2, SLC35F5, SLC37A3, SLC38A1, SLC38A10, SLC39A11, SLC39A8, SLC39A9, SLC3A2, SLC41A2, SLC45A4, SLC4A5, SLC4A7, SLC5A6, SLC6A6, SLC71A1, SLC7A11, SLC7A6, SLC9A8, SLC9D1, SLCO1B3, SLCO4A1, SLF1, SLF2, SLK, SLMAP, SLTM, SLX4IP, SMAD2, SMAD3, SMAD4, SMARCA4, SMARCA5, SMARCC1, SMARCD1, SMC3, SMC4, SMC6, SMCHD1, SMG1, SMG6, SMG7, SMNDC1, SMO, SMU1, SMURF2, SMYD2, SMYD3, SND1, SNRK, SNRNP40, SNTB2, SNUPN, SNX11, SNX13, SNX14, SNX25, SNX27, SNX6, SNX7, SOAT1, SOBP, SP100, SP140L, SP3, SPAG9, SPAST, SPATA13, SPATA6, SPATA7, SPATS2, SPATS2L, SPECC1, SPEN, SPG11, SPG21, SPG7, SPICE1, SPIDR, SPIN1, SPIRE1, SPPL3, SPRED1, SRBD1, SRCAP, SREBF2, SRFBP1, SRGAP1, SRPK1, SRPK2, SRRM2, SRSF1, SRSF11, SRSF4, SS18, SSH1, SSH2, SSU72, ST3GAL3, ST3GAL6, ST7L, STAG1, STAM, STAM2, STAMBPL1, STAU1, STAU2, STIL, STIP1, STK24, STK3, STK33, STK35, STK38, STK39, STK4, STK40, STRBP, STRIP2, STT3A, STT3B, STX1A, STX2, STX6, STXBP3, STXBP5, SUCLG2, SUCO, SUFU, SUGP1, SUGP2, SUMF1, SUN1, SUPT16H, SUPT20H, SUSD1, SUV39H2, SYCP2L, SYMPK, SYNE2, SYNJ1, SYPL1, SYT1, SYTL3, TAB2, TACC1, TAF12, TAF1B, TAF2, TAF4, TAF4B, TANC1, TANGO6, TANK, TAOK1, TAOK3, TARS1, TARS3, TASOR, TASOR2, TASP1, TAX1BP1, TBC1D1, TBC1D14, TBC1D19, TBC1D22A, TBC1D30, TBC1D31, TBC1D32, TBC1D4, TBC1D5, TBC1D8, TBCD, TBCEL, TBCK, TBK1, TBL1XR1, TBPL1, TBX18, TBX19, TCAIM, TCF12, TCF25, TCF7L2, TCFL5, TCTN2, TDP1, TDRD3, TEAD1, TENT2, TENT4A, TEP1, TERF2, TET1, TET2, TET3, TEX10, TEX2, TEX261, TEX9, TFDP2, TFRC, TGFBR2, TGS1, THADA, THOC2, THOC5, THOC7, THRAP3, THSD1, TIAL1, TIAM1, TIAM2, TIMMDC1, TIPIN, TKT, TLCD4-RWDD3, TLK1, TM7SF3, TM9SF3, TMBIM4, TMCC1, TMCC3, TMEM106B, TMEM116, TMEM120B, TMEM131, TMEM131L, TMEM135, TMEM138, TMEM165, TMEM181, TMEM182, TMEM184B, TMEM209, TMEM225B, TMEM245, TMEM38A, TMEM38B, TMEM41B, TMEM50A, TMEM67, TMEM87A, TMEM87B, TMEM91, TMLHE, TMOD3, TMPO, TMTC2, TMTC3, TMTC4, TNFRSF1A, TNFRSF21, TNIK, TNIP1, TNKS, TNKS2, TNPO1, TNPO2, TNPO3, TNRC6B, TNRC6C, TNS4, TOLLIP, TOP1, TOP2A, TOP6BL, TOPBP1, TOX2, TP53BP1, TP53BP2, TPCN1, TPST1, TPX2, TRA2B, TRAF3, TRAFD1, TRAK1, TRAPPC8, TRAPPC9, TRDMT1, TRIM25, TRIM33, TRIM37, TRIM72, TRIML2, TRIO, TRIP11, TRIP12, TRIP13, TRIT1, TRMT11, TRMT61B, TRNAU1AP, TRNT1, TRPC1, TRPM7, TRRAP, TRUB1, TSEN2, TSN, TSPAN14, TSPAN15, TTBK2, TTC13, TTC27, TTC3, TTC33, TTC39C, TTC7A, TTLL1, TTLL4, TTLL5, TTLL7, TUBD1, TUBGCP3, TUBGCP4, TULP3, TULP4, TUT4, TUT7, TXLNG, TXNDC11, TXNL4B, TXNRD1, TXNRD3, TYW5, U2SURP, UBA2, UBAC2, UBAP1, UBAP2, UBAP2L, UBE2D2, UBE2F, UBE2G1, UBE2I, UBE2J2, UBE2K, UBE3A, UBE3C, UBE3D, UBE4B, UBN2, UBQLN1, UBR1, UBR2, UBR3, UBR4, UBR5, UBXN2A, UBXN4, UBXN7, UCHL3, UCK2, UFSP2, UGGT1, UGGT2, UGP2, UHRF2, UIMC1, ULK4, UMPS, UNC13B, UNK, UPF2, UQCC1, UQCRC2, URB1, URI1, UROS, USO1, USP1, USP10, USP13, USP14, USP22, USP25, USP3, USP31, USP32, USP33, USP34, USP36, USP37, USP4, USP40, USP42, USP45, USP46, USP48, USP54, USP7, USP8, USPL1, UTP18, UTP20, UXS1, VAMP3, VANGL1, VAPA, VAPB, VASP, VAV2, VCAN, VDAC3, VEZT, VIRMA, VKORC1, VMP1, VPS13A, VPS13B, VPS13C, VPS13D, VPS35, VPS35L, VPS36, VPS41, VPS50, VPS53, VPS54, VPS8, VRK1, VRK2, VTA1, VTI1A, VWA8, WAC, WAPL, WASHC3, WDFY3, WDHD1, WDPCP, WDR1, WDR11, WDR20, WDR25, WDR26, WDR27, WDR3, WDR33, WDR37, WDR41, WDR43, WDR59, WDR70, WDR76, WDR89, WNK1, WRN, WSB1, WWC2, WWP1, WWTR1, XKRX, XPNPEP3, XPO1, XPO5, XPO6, XPOT, XPR1, XRCC4, XRCC5, XRN1, XRN2, XYLT1, YAF2, YARS1, YEATS2, YES1, YME1L1, YPEL2, YTHDC2, YTHDF2, YTHDF3, YY1AP1, ZBTB1, ZBTB10, ZBTB11, ZBTB20, ZBTB24, ZBTB35, ZBTB38, ZBTB40, ZBTB44, ZBTB46, ZBTB8A, ZC2HC1A, ZC3H12B, ZC3H12C, ZC3H13, ZC3H18, ZC3H3, ZC3H4, ZC3H7A, ZC3H7B, ZC3HC1, ZCCHC17, ZCCHC2, ZCCHC4, ZCCHC7, ZCCHC8, ZDHHC20, ZDHHC21, ZDHHC5, ZDHHC7, ZFAND1, ZFAND3, ZFAND4, ZFAND6, ZFAT, ZFC3H1, ZFHX3, ZFX, ZFYVE16, ZFYVE26, ZGRF1, ZHX1, ZHX3, ZKSCAN1, ZKSCAN4, ZMIZ1, ZMPSTE24, ZMYM1, ZMYM2, ZMYM4, ZMYM5, ZMYND11, ZMYND8, ZNF121, ZNF124, ZNF148, ZNF165, ZNF169, ZNF207, ZNF215, ZNF236, ZNF276, ZNF280D, ZNF292, ZNF341, ZNF346, ZNF398, ZNF407, ZNF451, ZNF483, ZNF514, ZNF516, ZNF544, ZNF562, ZNF577, ZNF585B, ZNF586, ZNF608, ZNF609, ZNF618, ZNF638, ZNF644, ZNF652, ZNF680, ZNF701, ZNF766, ZNF778, ZNF782, ZNF791, ZNF800, ZNF81, ZNF827, ZNF839, ZNF84, ZNF91, ZNFX1, ZNRF2, ZRANB1, ZRANB3, ZSCAN29, ZSWIM6, ZUP1, ZW10, ZWILCH, ZZEF1, ZZZ3
